Source: Rummagene, which extracts columns of genes from supplementary tables. Genes are given as human symbols even where the study used another organism, and not in the table's order.

Genes (1324): ABCD1, ABL1, ABL2, ABLIM3, ACAT1, ACOT12, ACTL6B, ACTN2, ACVR1, ADAP1, ADCY1, ADCY5, ADCYAP1R1, ADD2, ADGRG5, ADH1A, ADH5, ADNP, ADORA1, ADORA2B, ADRA2C, ADRB1, ADRB2, ADRB3, ADSS2, ADTRP, AFAP1L2, AGAP3, AGK, AGRN, AGT, AGTR2, AGXT, AHI1, AHR, AICDA, AIPL1, AKAP6, AKIRIN1, AKR1B1, AKT1, AKT2, ALAS2, ALCAM, ALK, ALKBH7, ALMS1, ALX1, ANG, ANGPT1, ANGPTL3, ANK2, ANKIB1, ANKRD1, ANKRD17, ANO2, ANXA1, ANXA3, ANXA6, AP1S1, AP2B1, AP2S1, APCS, APOA2, APOA5, APOD, APOE, APP, APPL1, APRT, AQP4, AR, ARF1, ARF6, ARFGAP2, ARG1, ARHGAP17, ARHGAP4, ARHGAP42, ARHGEF19, ARHGEF7, ARPP19, ARRB2, ASCL1, ASF1A, ASH2L, ASIC4, ATF2, ATF4, ATG10, ATM, ATP13A2, ATP1A1, ATP1A2, ATP2A1, ATP2A2, ATP5F1A, ATP6V1H, ATP8A2, ATR, ATRX, ATXN10, AURKAIP1, AUTS2, AVIL, AZI2, AZU1, B2M, B4GALNT2, B4GALT5, B4GAT1, BACC1, BACE2, BAD, BAG4, BAMBI, BARHL2, BBS4, BBS5, BCL6, BCL9L, BCOR, BCS1L, BEND3, BICDL1, BID, BIRC2, BMP2, BMP4, BMP7, BMPR2, BSND, BTG2, C3, C3AR1, C4BPA, CA2, CABYR, CACNA1G, CACNB3, CACNG8, CACTIN, CALM2, CAMK2A, CAMSAP3, CARD16, CARD8, CASK, CASP2, CASP3, CASP8AP2, CASQ2, CATSPER1, CAV1, CAV2, CAV3, CAVIN3, CBFB, CBR1, CBS, CCL13, CCL19, CCL21, CCL3, CCL5, CCL7, CCNB1, CCNB1IP1, CCNK, CCR1, CCR6, CCSAP, CCT2, CCT6A, CD160, CD180, CD200, CD209, CD226, CD274, CD2AP, CD2BP2, CD300A, CD320, CD46, CD55, CD74, CD80, CD9, CDC14B, CDC23, CDC37, CDC50B, CDH1, CDHR2, CDK1, CDK16, CDK5RAP2, CDK5RAP3, CEACAM1, CEBPA, CEL, CENPC, CENPQ, CEP120, CEP70, CERKL, CETN2, CFL1, CFL2, CFLAR, CFTR, CHAD, CHD7, CHIA, CHMP2B, CHMP4B, CHN1, CHP2, CHRM3, CHRM5, CHRNA5, CHRNB1, CHRNB2, CHRNB4, CHRNE, CHRNG, CHST14, CHSY3, CHUK, CIDEA, CLASP1, CLASP2, CLEC4A, CLIC4, CLN3, CLRN1, CLTA, CNGA3, CNN3, CNOT1, CNOT12, CNOT3, CNTF, CNTN4, COL1A2, COL5A1, COL6A3, COMMD1, COMP, COMT, COPS6, CORO1A, COX7B2, CP, CPA4, CPAMD8, CPB2, CPNE3, CPS1, CPT2, CR1, CREB1, CRH, CRK, CRMP1, CRTC1, CRYBA1, CRYGB, CSF1, CSF1R, CSH1, CSH2, CSPG4, CST3, CST5, CTCF, CTH, CTIF, CTNNB1, CTNND2, CTSD, CTTN, CUL5, CUL7, CX3CL1, CXCL12, CXCL8, CXCR4, CYC1, CYP11B1, CYP11B2, CYP1B1, CYP2A7, CYP3A4, CYP4F12, DAB1, DAB2, DAG1, DARS1, DAXX, DAZ4, DCHS1, DCTN3, DDR1, DDX11, DDX39B, DDX3X, DEFB108B, DGKB, DHRS7C, DHX36, DHX9, DLG1, DLG4, DLGAP5, DLL1, DLL4, DLX5, DNAAF4, DNAJC3, DNAL1, DNM2, DNM3, DOCK1, DOCK11, DOK7, DPEP1, DRD1, DRD2, DRD4, DSG2, DSPP, DTNBP1, DUOX2, DUSP1, DUSP19, DUSP22, DUSP3, DVL1, DVL2, DYNC1H1, DZIP1, E2F4, E2F8, ECD, EDEM3, EDN1, EEA1, EEF1AKMT1, EFNA1, EFNA3, EFNB2, EFNB3, EGF, EGFR, EGLN3, EHMT2, EIF2AK2, EIF2B5, EIF2S1, EIF3CL, EIF4A3, EIF4E, EIF5, EIF5AL1, EIF6, ELAPOR1, ELF1, ELF4, ELFN2, ELN, ELOVL3, ELOVL5, EMD, ENY2, EP300, EPB41L3, EPHA1, EPHA4, EPHA7, ERBB2, ERBB3, ERBIN, ERCC2, ERN1, ERN2, ESRP1, ETS1, ETV5, EVPL, EXT1, EYA1, F2R, F2RL1, F2RL3, F7, FA2H, FABP3, FADS2, FAHD1, FAM20A, FANCG, FAS, FBXO31, FBXO39, FERMT2, FFAR1, FGA, FGB, FGF1, FGF10, FGF2, FGF8, FGF9, FGFR1, FGFR2, FGFR4, FGG, FIS1, FKBP1A, FLNA, FLT1, FLVCR1, FMN1, FMR1, FOLR1, FOLR2, FOS, FOXA1, FOXA2, FOXC1, FUT5, FXR1, FZD7, G6PD, GABARAPL1, GABARAPL2, GAL, GALNT16, GART, GATA3, GATAD2A, GBP2, GBP5, GCGR, GCK, GDF7, GEM, GEMIN8, GGT1, GHR, GHRHR, GJA1, GJB2, GK5, GLDN, GLI1, GLI3, GLUL, GLYATL2, GM2A, GMFB, GNAI3, GNG5, GNPAT, GNRH1, GOLPH3, GPAT2, GPER1, GPLD1, GPNMB, GPR37L1, GPR88, GPRASP3, GPS2, GPSM2, GPX1, GPX3, GRHL3, GRIK5, GRIN2A, GRIP1, GRTP1, GSC, GSN, GSR, GSTP1, GTPBP2, GUCA1A, GUCY2D, GUCY2F, GYS2, H2AX, H3-3A, H3-5, H3C13, H4C12, H4C4, HADH, HAGH, HAMP, HAND2, HAS2, HBA1, HBA2, HDAC2, HEATR5B, HECTD1, HEMK2, HEXIM1, HEYL, HFE, HHLA2, HIBCH, HIF1A, HIP1, HIPK2, HLA-DMB, HLA-DRB1, HMGB1, HMGB4, HMOX1, HNRNPA1, HNRNPD, HNRNPH1, HNRNPM, HNRNPU, HNRNPUL1, HOMER1, HOXA1, HOXA11, HOXA7, HOXB1, HOXC10, HOXD10, HPCA, HPGD, HPS6, HPSE, HRH3, HSD11B2, HSD3B1, HSF2, HSPA14, HSPA1B, HSPA1L, HTR2C, HTRA1, HTRA2, HTT, ICAM1, ICOSLG, ID2, ID3, ID4, IDH1, IDI1, IFI27, IFITM1, IFNG, IGF1R, IGFBP2, IGFBP7, IGSF11, IKBKB, IL10, IL12RB1, IL13, IL17F, IL18R1, IL1B, IL1R1, IL2, IL4, IL4R, IL5, IL6, IL6ST, IL7, IL7R, INHBB, INO80, INPP5K, INS, INSIG1, INTS6L, IRAK3, IRF1, IRF3, IRF4, IRF8, IRS1, IRS2, ISL1, ISL2, ITGA2, ITGA3, ITGA5, ITGB1, ITSN2, IWS1, JAK2, JMY, KANK1, KANK2, KANSL1, KAT2A, KAT5, KBTBD8, KCNA5, KCNA6, KCND2, KCNE5, KCNH2, KCNJ2, KCTD7, KDELR1, KDM1B, KDM3A, KDM5B, KIF15, KIF24, KIF25, KIF2B, KLHDC3, KMT5A, KPNB1, KPTN, KRAS, KRT36, KRTAP15-1, L1CAM, LAMB1, LAMC1, LAPTM4B, LAPTM5, LATS2, LBP, LCAT, LCE1F, LCP1, LEF1, LEP, LEPROT, LGI4, LHFPL4, LHX3, LIF, LIPG, LMNA, LOC102724971, LOX, LPAR1, LRCH1, LRP1, LRP4, LRRC8A, LRRC8C, LRRK2, LRRTM1, LSM11, LSM6, LTF, LYN, MAFB, MAN2A1, MAOB, MAP10, MAP1B, MAP2K4, MAPK14, MAPK15, MAPK3, MAPK8IP1, MAPK8IP2, MAPK8IP3, MAPKAPK2, MAS1, MAST3, MAU2, MB, MBD2, MBNL1, MBTPS1, MCF2L2, MCM2, MDM2, MECP2, MEF2A, MEF2C, MEGF8, MEIOB, MET, MIB1, MICB, MID1, MID1IP1, MINAR1, MKS1, MLLT11, MLYCD, MMP20, MMRN2, MMS19, MOG, MORC3, MPHOSPH8, MPL, MRPL49, MRPS18A, MRPS6, MRTO4, MSTN, MSTO1, MT-ND2, MT1H, MT3, MTERF4, MTM1, MTMR14, MTMR2, MTOR, MXD4, MYB, MYL2, MYL6, MYO10, MYOCD, NAA10, NAA80, NACC2, NAIP, NARS1, NAV3, NCKAP1L, NCOA7, NDC80, NDE1, NDFIP1, NDP, NDRG4, NDUFA12, NDUFB10, NDUFS5, NECTIN3, NEDD4, NEK2, NEK7, NEUROD6, NEXMIF, NFASC, NFATC4, NFKBID, NIBAN2, NIPBL, NKX2-3, NKX2-5, NKX3-1, NLGN1, NLGN2, NLGN4X, NLRC5, NLRP6, NMNAT2, NMT1, NOG, NOP2, NOP53, NOS3, NOSIP, NOTCH4, NOVA1, NOX1, NOX4, NOX5, NPAS2, NPAS4, NPHP1, NPHP3, NPLOC4, NPPA, NPPC, NPY5R, NR1D1, NR2E1, NR4A1, NR5A1, NRARP, NRG3, NRP1, NRXN1, NSF, NSMCE2, NTF3, NTRK2, NUAK1, NUBP1, NUDT17, NUF2, NUP43, NUP54, NUP58, NUP62, NUP88, NUP93, NUS1, NXF2B, OAZ3, OCSTAMP, ONECUT2, OPA1, OPRK1, OPRM1, OR10A5, OR1N1, OR52B4, OR56A1, OR56A5, OR9A4, OSBPL8, OSCAR, OSR1, OSTN, P2RX1, P2RX4, P2RX7, P2RY4, PAEP, PAF1, PAFAH1B1, PAIP1, PAK1, PAK4, PALS1, PAM, PAN2, PANK1, PAQR5, PARP1, PAWR, PAX2, PAX5, PBK, PCBP2, PCK1, PCM1, PCNA, PCSK6, PDCD10, PDE4D, PDE9A, PDGFB, PDGFRB, PDK4, PDLIM5, PDPK1, PDXK, PELP1, PENK, PEX11B, PF4, PFN2, PGC, PGF, PGK1, PGLYRP4, PGM1, PGM2L1, PGRMC1, PHAF1, PHGDH, PIGU, PIK3C2B, PIK3C3, PIK3CB, PIK3CG, PIK3R6, PIN1, PINK1, PITX3, PKD2, PLA1A, PLA2G12A, PLA2G1B, PLA2G2F, PLA2G4D, PLA2G5, PLAG1, PLAUR, PLIN5, PLK1, PLK2, PLK3, PLK4, PLN, PLSCR1, PLXNB2, PLXND1, PNKD, PNLIP, PNPLA3, POC1A, POLQ, POLR1C, POLR2I, POLR2K, POLR3G, POT1, POU1F1, PPARA, PPARD, PPARG, PPARGC1A, PPARGC1B, PPM1A, PPP1R10, PPP1R13B, PPP1R3E, PPP3CA, PPP4R2, PPP6R1, PRAG1, PRC1, PRCP, PRDM7, PRDM9, PRKACA, PRKAG1, PRKCA, PRKCH, PRKCZ, PRKD2, PRKDC, PRKN, PRLR, PRNP, PROX1, PRSS1, PSAP, PSEN1, PSMA4, PSMA6, PSMA7, PSMB5, PSMC1, PSMC2, PSMC4, PSMD3, PSME1, PSME2, PSME4, PSMF1, PSTK, PTAFR, PTBP1, PTEN, PTF1A, PTGER3, PTGS2, PTH, PTH1R, PTK2B, PTN, PTPN22, PTPN23, PTPRS, PUM1, PUM2, PUS3, PXDNL, PYCARD, PYDC1, PYGB, PYY, QPRT, QRSL1, RAB13, RAB41, RAB7A, RAC1, RAC2, RACK1, RAD51, RALB, RANBP2, RANGAP1, RAP1A, RARB, RARG, RCOR1, RDH10, RDH13, REG3G, RELA, RELN, RFC4, RFLNA, RFNG, RFPL1, RGS2, RHBDF1, RHO, RHOA, RICTOR, RIPK2, RIPK3, RMI2, RMND1, RND3, RNF151, RNF169, RNF220, RNF31, ROBO1, ROCK1, RORA, RP1, RPL10A, RPL34, RPL7, RPS17, RPS27A, RPS27L, RPS3, RPS6, RPS6KB1, RSF1, RUNX1, RUNX3, RUVBL2, RXRA, RYR2, S100A9, S100B, S1PR1, S1PR3, SAMHD1, SASH3, SCAI, SCARB1, SCARB2, SCG2, SCGB2A1, SDCCAG8, SDF2L1, SEC22B, SEC23A, SEC24C, SEC61B, SECTM1, SEH1L, SELENOT, SEMA4C, SEMA4D, SEMA5A, SENP1, SERPINE1, SETMAR, SFRP1, SFRP2, SGO1, SGSM3, SH3GL1, SH3GL2, SHLD2, SHROOM3, SIAH3, SIRT1, SIRT2, SIRT5, SIX1, SIX4, SIX5, SKA3, SLAMF6, SLC10A4, SLC12A2, SLC12A6, SLC18A2, SLC1A3, SLC25A12, SLC25A22, SLC25A27, SLC25A5, SLC26A1, SLC26A6, SLC2A8, SLC30A1, SLC34A3, SLC38A3, SLC52A1, SLC5A10, SLC6A1, SLC6A3, SLC7A11, SLC7A7, SLC8A1, SLC8B1, SLC9A1, SLC9A5, SLC9B2, SLFN13, SLIRP, SLN, SMAD2, SMAD3, SMAD4, SMAD7, SMC3, SMO, SMYD3, SNAI1, SNAI2, SNAP29, SNAPC4, SNAPIN, SNF8, SNORC, SNRNP200, SNW1, SNX9, SOAT1, SOAT2, SORCS2, SOSTDC1, SOX17, SOX21, SOX4, SOX6, SOX8, SOX9, SP1, SPACA5B, SPAG9, SPART, SPDL1, SPHK1, SPP1, SPPL2B, SRARP, SRC, SRD5A3, SREK1, SRGAP2, ST3GAL1, STAP1, STARD13, STARD3, STAT3, STAT6, STATH, STAU1, STIMATE, STK25, STK33, STMN1, STPG4, STT3B, STX17, STX1A, STX1B, STX5, STXBP1, SUPT5H, SUV39H1, SWAP70, SYK, SYN1, SYT2, SYT4, SYT6, SYT7, TAB1, TAB2, TACC1, TAF1, TAF1L, TAF4, TAL2, TANC2, TAT, TBL1XR1, TBX21, TBX5, TBX6, TCEA1, TDG, TEK, TENM4, TERF2, TERT, TET3, TFRC, TGFB2, TGFB3, TGFBR1, TIAM1, TICAM1, TIGAR, TIMM10, TIRAP, TK1, TLK2, TLR2, TLR4, TLR7, TLR9, TMBIM6, TMC6, TMEM259, TMEM79, TNF, TNFRSF10A, TNFRSF10B, TNFRSF19, TNFRSF4, TNFSF11, TNFSF14, TNIK, TNNI3, TNPO3, TNR, TOMM7, TP53INP1, TPCN1, TPT1, TRA2B, TRAF3IP2, TRAF6, TRAK1, TREX1, TRH, TRIM32, TRIM6, TRIOBP, TRIP12, TRIP13, TRMT10A, TRMT10C, TRPM2, TRPM4, TSC1, TSHR, TSLP, TSPO, TSPYL2, TTBK1, TTC21B, TTR, TUBB2B, TUBGCP5, TWSG1, TXNRD3, TYMS, TYROBP, UBD, UBE2D3, UBL4B, UBXN1, UCN, UFSP2, UGT1A8, UIMC1, ULBP3, ULK1, USF2, USP16, USP18, USP46, UTRN, VAMP1, VAMP2, VAV1, VAV2, VAX2, VDR, VEGFA, VIL1, VMA22, VPS16, VPS37D, VPS52, VRK1, VSIG1, VSNL1, WAPL, WDPCP, WDR35, WDR48, WFIKKN1, WIPF2, WLS, WNK4, WNT1, WNT10B, WNT11, WNT2, WNT3, WNT5A, WNT9A, WNT9B, WWOX, XCL1, XIAP, XPC, XPO4, XRCC2, XYLT1, YWHAQ, ZAP70, ZBTB1, ZBTB7B, ZC3H14, ZC3H8, ZC3HAV1, ZDHHC7, ZEB1, ZGPAT, ZMYND8, ZNF16, ZNF268, ZNF385A, ZNF675
Column: bt-30-1-98-supple2.xlsx-GO_BP-Unnamed_78

Genes (1323): ABAT, ABCA1, ABCD1, ABCG1, ACACA, ACADVL, ACAT2, ACD, ACE, ACE2, ACHE, ACSBG1, ACSBG2, ACSL1, ACSL3, ACTG1, ADAMTS20, ADAMTS4, ADCY3, ADCYAP1, ADCYAP1R1, ADGRF1, ADGRG3, ADH1B, ADORA2A, ADRA1B, ADRB2, AFAP1L2, AGRN, AGT, AGTR1, AGTR2, AICDA, AIF1, AIMP2, AKAP13, ALAD, ALDH5A1, ALKBH5, ALOX15, AMOT, AMPD2, ANAPC13, ANAPC15, ANG, ANK2, ANK3, ANKLE2, ANKRD54, ANO1, ANO6, ANXA6, AP2M1, AP2S1, AP3B1, AP3M2, APBA1, APLN, APOB, APOBEC3A, APOE, APPL1, AR, AREG, ARG2, ARHGAP28, ARHGAP4, ARHGAP40, ARHGEF26, ARHGEF4, ARID1A, ARNT, ARRB2, ASPN, ASTL, ASXL1, ATF2, ATL3, ATP1A2, ATP2A2, ATP2C1, ATP6AP1, ATP6V0E2, ATP6V1A, AUH, AURKB, AVIL, AXIN2, AZIN2, B2M, B3GNT7, B9D2, BABAM1, BAG3, BAK1, BATF, BBS2, BCAS3, BCL10, BCL11A, BCL2A1, BCL2L1, BCL3, BCL6, BCR, BEND3, BHLHE41, BIK, BIN1, BIRC3, BLM, BMAL1, BMERB1, BMP2, BMP5, BMPR1A, BNIP3, BOC, BOD1, BPNT2, BPTF, BRCA1, BRIP1, BST2, BTBD9, C14orf39, C1QTNF4, C2CD3, C2CD5, C4BPB, C5AR1, C9orf72, CA2, CAB39, CACNA2D1, CACNB4, CACNG7, CADPS2, CALM3, CALR, CAMK2A, CAMK2B, CAMP, CANT1, CARD16, CARD18, CARD8, CASP3, CAT, CATSPER2, CAV1, CAV3, CBFB, CBX8, CC2D2A, CCDC40, CCDC42, CCK, CCL14, CCL19, CCL24, CCL3, CCL7, CCL8, CCN2, CCNB1, CCNH, CCR2, CCR7, CD14, CD200R1, CD300A, CD36, CD40, CD59, CD86, CDC14A, CDC6, CDCA5, CDK1, CDK5R2, CEBPA, CEBPB, CEBPE, CELSR3, CEND1, CENPE, CENPQ, CEP43, CES2, CES5A, CETN2, CFHR1, CFL1, CFL2, CFLAR, CGA, CGAS, CH25H, CHD5, CHL1, CHMP4B, CHMP5, CHMP6, CHODL, CHP1, CHRNA9, CHRNB3, CIB1, CKAP2, CLASRP, CLCF1, CLEC4E, CLIC1, CLIP3, CLOCK, CLRN1, CLTC, CLU, CMTM8, CNGA4, CNIH2, CNMD, CNN2, CNOT4, CNOT9, CNST, COL11A1, COL3A1, COL5A2, COL7A1, COPS5, COPS8, COQ9, CORO1A, CPAP, CPNE1, CPS1, CPT1A, CR2, CRB2, CREB1, CREB3L1, CREM, CRHR1, CRKL, CRP, CRYGD, CSF1R, CSF2, CSH2, CSHL1, CSK, CSNK2A2, CST6, CTF1, CTNNA1, CTNNB1, CTNNBIP1, CTSG, CTSZ, CTTN, CUL1, CUL3, CUL4B, CUTC, CWC22, CX3CL1, CX3CR1, CXADR, CXCL12, CXCR2, CYFIP1, CYFIP2, CYLD, CYP11A1, CYP11B2, CYP2A13, CYP3A5, DACT1, DAG1, DAP3, DAPK2, DAXX, DAZ1, DBH, DCLK2, DCN, DCP2, DCTN1, DDB1, DDIT4, DDX42, DEFB110, DEFB114, DENND5A, DERL3, DET1, DGAT2, DGKG, DGKQ, DHRS3, DHX33, DHX9, DKK1, DLG1, DLL4, DLX6, DMBT1, DMD, DNAJC15, DNM2, DOCK5, DOCK9, DPCD, DRC9, DRD1, DRD2, DRD3, DRD4, DSP, DUOX1, DUSP12, DUSP14, DUSP19, DUSP2, DVL1, DVL2, DVL3, DXO, ECSCR, ECSIT, EDN1, EEF2K, EFHC2, EFNA4, EFNB3, EGFR, EHD1, EIF2AK1, EIF4EBP1, EIF4G1, EIF4H, EIF5A, ELF2, ELK4, ELOVL6, ENDOD1, ENSA, EOMES, EPAS1, EPB41L5, EPGN, EPHA5, EPHB1, EPHB2, EPO, EPPIN, ERBB4, ERC2, ERCC8, EREG, ERLIN1, ERLIN2, ERRFI1, ESCO2, ESRRA, ETS1, EXOC8, EXT2, EYA2, EZH2, EZR, F11R, F2R, FA2H, FABP1, FANCM, FASN, FBL, FBXL15, FBXO5, FBXW7, FCER1G, FCRL3, FEN1, FERMT3, FEZ2, FFAR3, FGB, FGF10, FGF2, FGF21, FGF23, FGF7, FGF8, FGFR1, FGFR2, FGG, FGR, FHIT, FIGNL2, FKBP1B, FLNA, FLOT2, FLRT1, FLT1, FMN1, FN1, FNTA, FOLH1, FOS, FOXA2, FOXN1, FOXP3, FSCN2, FSHB, FTSJ1, FUT6, FXN, FZD3, FZD5, G6PD, GAL, GAL3ST2, GALK1, GAP43, GAS6, GATA1, GATA2, GATA4, GBA1, GBF1, GCDH, GCKR, GDE1, GDPD2, GFI1, GHRH, GHSR, GJA5, GLB1, GLI2, GLMP, GLRA3, GLRX2, GNAO1, GNAS, GNL3L, GNRH1, GNS, GOLGA2, GOLGA8N, GOT1L1, GPAT4, GPC3, GPD1L, GPI, GPM6B, GPR149, GPR176, GPR37L1, GPR68, GPX4, GRAMD1C, GRAMD4, GRIN1, GRIN2B, GRK2, GRM5, GRPEL1, GSDMD, GSTA1, GSTA4, GSTP1, GTPBP4, GUCY1B1, GUCY2D, H2BC18, H3-3B, H4C11, H4C6, HAAO, HADH, HADHA, HAS1, HAS3, HAUS1, HAX1, HBA2, HBB, HCK, HDAC11, HDAC2, HDAC4, HDAC7, HEATR3, HEG1, HERC5, HFE, HHIP, HHLA2, HIF1A, HIGD1A, HLA-DMB, HLA-DOA, HLA-DRB3, HLA-G, HMGB2, HMMR, HNRNPA2B1, HNRNPK, HNRNPL, HOXA2, HOXB2, HOXB4, HOXB7, HOXC11, HRAS, HRC, HRG, HRH4, HSD17B4, HSD3B2, HSF1, HSF4, HSP90AB1, HSPA1L, HSPA2, HSPA5, HSPD1, HUS1B, IARS2, ICAM1, ICE1, ID2, ID3, IDI1, IER5, IFI27, IFIT1, IFRD1, IFT140, IFT57, IGF1, IGFBP4, IGSF11, IGSF22, IL10, IL12A, IL15, IL17F, IL1A, IL1B, IL1RAP, IL1RAPL2, IL1RN, IL2, IL23A, IL2RA, IL36RN, IL4R, IL6, IL6R, IL7R, IMPA1, IMPDH1, INHBB, INO80, INO80C, INPP5F, INS, INSIG2, INSR, IP6K2, IQCF1, IQGAP1, IQGAP2, IQGAP3, IRAK3, IRF1, IRF4, IRF7, ISL1, ITGA2B, ITGAM, ITGAV, ITGB1, ITK, ITSN2, JAK3, JAKMIP1, JAM3, JPH3, JPH4, JSRP1, KANK1, KANK2, KCNA7, KCNB1, KCNE1, KCNE4, KCNG1, KCNH8, KCNJ2, KCNK1, KCNK2, KDM3A, KDM3B, KDM4D, KIF13A, KIF22, KIF2A, KIF3B, KIT, KLF10, KLF15, KLHL1, KLK1, KLK14, KLK5, KLRK1, KPNA6, KRT76, KYAT1, LACRT, LAMA5, LAMB3, LARP1, LATS2, LCE2A, LCK, LDB1, LDLR, LEP, LEPROT, LGALS1, LGALS3, LGMN, LGR4, LHX3, LHX5, LHX6, LILRB1, LMOD2, LRG1, LRP1, LRP5, LRRC18, LRRC8B, LRRC8E, LRRK2, LRTOMT, LSM11, LTBP1, LTF, LYAR, LYPLA2, LYZ, MAD2L2, MAG, MAGEL2, MAGOHB, MAN2B1, MAP1LC3A, MAP2, MAP2K1, MAP3K20, MAP3K21, MAP3K3, MAP4, MAPDA, MAPK1, MAPK15, MAPK8, MAPK9, MAPKAPK5, MAPRE1, MARF1, MBD3, MBD3L4, MBOAT1, MCAT, MCCC1, MDFI, MDK, MDM2, MEF2C, MEGF8, MEOX2, METTL21C, METTL3, MEX3D, MGAT4A, MGLL, MICAL1, MIF, MIF4GD, MIS18A, MIS18BP1, MLH1, MLH3, MNAT1, MORC3, MOXD1, MPPE1, MRAP, MRNIP, MRPL18, MRPS10, MRPS5, MSN, MT-CO1, MT-ND2, MT-ND3, MT1M, MT3, MTCL1, MTF2, MTOR, MTPN, MUSTN1, MYC, MYF5, MYH15, MYLIP, MYOD1, MYOM3, NANOS1, NANOS3, NAP1L2, NAPA, NBAS, NBDY, NCAPH, NCBP1, NCK1, NCKAP1L, NCSTN, NDC1, NDEL1, NDUFA13, NDUFB9, NDUFC1, NDUFS3, NDUFS6, NECTIN1, NEDD1, NEFL, NEK2, NEK5, NEK6, NFATC4, NFE2L2, NFKBID, NIN, NKIRAS2, NLGN1, NLN, NLRC3, NOD2, NODAL, NOG, NOTCH1, NOVA2, NPAS4, NPM1, NPPA, NPPC, NPR2, NPRL3, NPS, NQO1, NR2E1, NR3C1, NR4A1, NRCAM, NRG1, NRG3, NRXN2, NSD3, NSFL1C, NTN4, NTRK1, NTRK3, NTSR1, NUDT16, NUMA1, NUP107, NUP133, NUP188, NUP98, NUS1, ODF2, OGT, OLFM4, OPA1, OPN1MW2, OPRPN, OR1A2, OR2AG1, OR52B4, OR52I2, OR56A5, OR5T1, OS9, OSBPL8, OSM, OSR1, OSTN, OVOL2, OXCT1, OXT, P2RX1, P2RX3, P2RX7, P2RY1, P2RY8, PAEP, PAFAH1B1, PAGR1, PAICS, PAK1, PAK2, PALB2, PARK7, PARN, PARP1, PAX4, PAX6, PAX7, PAXX, PBX1, PCDHGA12, PCK1, PCK2, PCSK9, PDAP1, PDE5A, PDIA2, PDK3, PDP1, PDPK1, PEAK1, PEAR1, PENK, PER2, PEX11A, PEX26, PFDN5, PFN1, PGAM5, PGAP1, PGK2, PGLYRP2, PGM5, PGP, PGR, PGRMC1, PHB2, PHF20, PIDD1, PIK3C3, PIK3CA, PIK3R1, PIK3R6, PIM1, PIN1, PINK1, PIP5K1A, PIWIL2, PIWIL4, PKD1, PKD1L2, PKIG, PKM, PKN1, PKP3, PLA2G1B, PLA2G2D, PLA2G3, PLAG1, PLAGL2, PLCB1, PLCD3, PLEKHA3, PLET1, PLK2, PLK4, PLN, PLPPR5, PLS1, PLTP, PLXNA4, PLXND1, PM20D1, PMEPA1, PML, PNLIPRP2, PODXL, POLB, POLR2J, POLR2L, POLR3A, POLR3C, POLR3H, POM121, POMZP3, POT1, POU1F1, POU3F2, POU4F1, PPARA, PPARD, PPARG, PPAT, PPBP, PPID, PPP2R1A, PPP2R2D, PPP3CB, PRDM5, PRKACA, PRKACB, PRKCI, PRKD1, PRKD2, PRKN, PRMT5, PROX1, PRSS3, PRSS37, PRXL2C, PSMA5, PSMA7, PSMB1, PSMB5, PSMB6, PSMC2, PSMC3, PSMC5, PSMD4, PSME2, PSMF1, PSRC1, PTAFR, PTEN, PTF1A, PTGDR2, PTGES, PTGFR, PTH1R, PTK2B, PTK6, PTPA, PTPN1, PTPN2, PTPN22, PUS10, PWP1, PYCARD, PYGL, QNG1, RAB11FIP1, RAB20, RAB35, RAB38, RAC2, RAD21, RAD51C, RAG2, RAP1GAP2, RAPGEF1, RARG, RARRES2, RBCK1, RBFOX3, RBM15, RBM4, RBM46, RBP4, RC3H1, RDH13, RECQL5, REEP3, RESF1, RFC5, RFFL, RGPD1, RGS2, RGS4, RHEX, RHOA, RHOD, RHOG, RHOV, RICTOR, RIGI, RILPL1, RINT1, RIPK2, RIPK3, RLBP1, RMND1, RNASE12, RNASEL, RNF149, RNF180, RNF183, RNF19B, RNF6, RNF8, ROBO2, ROCK2, RORC, RPE65, RPL35A, RPL7A, RPS18, RPS3, RPS3A, RPS6KA6, RPS7, RPTOR, RPUSD2, RTN3, RTN4RL1, RUFY3, RUNDC1, RUNX2, RUNX3, RYBP, SAG, SBNO2, SCAF11, SCGB2A2, SCN1A, SCN2A, SCN3B, SCO1, SCX, SEC13, SEC22B, SEH1L, SELENOS, SEMA3F, SEMA5B, SEMA7A, SERINC3, SERP1, SERPINE1, SETD1A, SETX, SFN, SFRP2, SGPL1, SH2B2, SH3GL2, SH3PXD2B, SHANK1, SHANK2, SHH, SHISA6, SHISA7, SHLD2, SIRPA, SIRT1, SIRT4, SKI, SKIL, SLC11A1, SLC11A2, SLC17A7, SLC18A1, SLC1A5, SLC22A7, SLC24A4, SLC25A6, SLC26A4, SLC26A6, SLC27A1, SLC27A5, SLC2A4, SLC32A1, SLC35B2, SLC35D3, SLC35G1, SLC36A4, SLC38A11, SLC39A3, SLC39A5, SLC44A4, SLC4A10, SLC4A3, SLC6A3, SLC6A4, SLC7A10, SLC7A3, SLC8A3, SLC9A1, SLCO2A1, SLFN14, SLIT2, SLITRK1, SLITRK4, SLX1A, SMAD4, SMAD7, SMARCB1, SMCP, SMCR8, SMG1, SMO, SMPD3, SMU1, SNAI1, SNAPIN, SNCA, SNRPE, SNTA1, SNU13, SNX27, SNX32, SOD2, SOHLH2, SORBS1, SORCS1, SORL1, SOSTDC1, SOX11, SOX4, SOX9, SP1, SPDL1, SPHK1, SPI1, SPICE1, SPINT3, SQLE, SRC, SRCIN1, SREBF1, SREBF2, SRF, SRI, SSC4D, SSC5D, ST3GAL2, STAB1, STAP1, STARD13, STMN2, STOM, STOML2, STRA6, STRA8, STRC, STX19, STX1B, STX3, STX7, STXBP1, STXBP6, SULF1, SULT1E1, SUPT6H, SWAP70, SYCE2, SYF2, SYK, SYN1, SYP, SYT1, SYT5, TAC1, TAF11, TBC1D10C, TBC1D20, TBCE, TBK1, TBX20, TBX3, TCEA2, TCF7, TCTA, TENM3, TERT, TEX101, TFAP2A, TFIP11, TFPT, TGFB1, TGFB2, TGFBR1, THEM4, THG1L, THOC7, TIAM1, TICAM1, TIGIT, TIMM9, TIPIN, TK2, TLCD3B, TLN1, TLR2, TLR9, TMEM230, TMEM74, TMSB15B, TNFRSF10A, TNFRSF11A, TNFRSF13C, TNFRSF1A, TNFRSF4, TNIP2, TNNT3, TOB2, TOP1MT, TOR1A, TP53BP1, TP53INP2, TP63, TPK1, TPRKB, TPTE, TRADD, TRAF2, TRAF6, TRAK1, TRAPPC6A, TREX1, TRIAP1, TRIB2, TRIM16, TRIM3, TRIM6, TRIM62, TRIM9, TRPA1, TRPC7, TRPV4, TTBK2, TTL, TUBGCP3, TWSG1, TXN, TXNDC12, TYMP, TYR, TYW5, U2AF1, UBAC2, UBASH3B, UBB, UBE2C, UBE2J2, UBE2L3, UBE2V2, UBXN2B, UBXN6, UGT1A7, ULBP2, ULBP3, UNCX, UNG, UQCRHL, USF1, USP16, VAMP3, VASH2, VAV1, VDAC2, VDR, VEGFA, VEGFB, VIL1, VNN2, VPS13C, VPS26B, VPS4B, VSIG4, VTI1B, VTN, WAC, WAS, WASF1, WASF3, WASHC2C, WASL, WFDC12, WNK3, WNT1, WNT16, WNT5A, WNT6, WNT7B, WRAP73, WT1, WTAP, WWTR1, XCL1, XRCC5, XRCC6, XRN2, XYLT2, YES1, YOD1, YWHAE, YWHAH, YWHAQ, YY1, ZC3H3, ZDHHC18, ZFP36, ZFP90, ZFPM1, ZMYND11, ZNF219, ZNF502, ZP3, ZSWIM8, ZYX
Column: bt-30-1-98-supple2.xlsx-GO_BP-Unnamed_79

Genes (1303): AAMP, ABCA1, ABCE1, ABL1, ABR, ACACA, ACADL, ACAN, ACOT2, ACOT7, ACP2, ACP5, ACSL1, ACSL3, ACSL6, ACTA2, ACTB, ADAD1, ADAMTS7, ADCY5, ADCY7, ADCY9, ADCYAP1, ADD3, ADGRA2, ADGRB1, ADGRL1, ADM, ADNP, ADORA2B, ADRA1A, ADRB1, ADRB3, ADRM1, ADSL, AGER, AGMO, AGTR2, AHCY, AHR, AIF1, AKR1C1, AKT1, ALB, ALDH3A1, ALMS1, AMBRA1, AMIGO1, AMN, AMOTL1, AMPD3, ANAPC15, ANK2, ANK3, ANKS4B, ANO6, ANTXR1, ANXA1, ANXA4, ANXA5, AOC1, AP1G1, AP2A2, AP2S1, APBA2, APEX2, APH1A, APH1B, APOB, APOBEC3F, APOC2, APOD, APOE, APP, APPL2, AQP1, ARAP1, ARG1, ARHGAP35, ARHGAP42, ARHGDIA, ARHGEF19, ARHGEF3, ARHGEF5, ARHGEF7, ARL2BP, ARRB1, ARRB2, ASCL1, ASH1L, ASIC2, ASPH, ASRGL1, ATF5, ATG4C, ATG9A, ATP13A1, ATP1A3, ATP2A2, ATP2B2, ATP2B4, ATP6V1A, ATP6V1B1, ATP7A, ATP8B4, ATXN2, AURKA, AURKB, AXL, B4GALT5, BARD1, BATF, BBS4, BBS7, BCAS3, BCL2, BCOR, BDNF, BECN2, BEND3, BICD1, BID, BIRC7, BLOC1S6, BMAL1, BMP10, BMP4, BMP6, BMP7, BMPR1B, BMPR2, BOK, BRCA1, BRD7, C10orf90, C15orf62, C1QTNF1, C9orf72, CA2, CA7, CACNG5, CALCR, CAMK2B, CAMK2D, CAPN2, CAPRIN2, CARD8, CARD9, CARM1, CARMIL2, CASP6, CAT, CATSPER4, CAV1, CBFB, CBL, CCAR2, CCDC22, CCL15, CCL19, CCL21, CCL4, CCN3, CCNB3, CCR2, CCR3, CCR7, CCR8, CCT6B, CCT8, CD19, CD226, CD274, CD44, CD86, CDC20, CDC25A, CDC73, CDH20, CDON, CDSN, CEACAM1, CEACAM3, CEBPG, CENPL, CEP19, CEP43, CEP78, CFAP206, CFHR2, CFLAR, CHGA, CHMP3, CHMP4C, CHMP7, CHORDC1, CHPF2, CHRM1, CHRM2, CHRM4, CHRNA10, CHRNA6, CHRNA7, CHRNB2, CHRNB4, CHST9, CHUK, CIB1, CIDEB, CLNS1A, CLSTN3, CLU, CMA1, CMPK2, CNIH3, CNOT11, CNOT7, CNOT8, CNR1, CNTLN, CNTN4, COG4, COL12A1, COL15A1, COL5A1, COL6A1, CORO1C, COX4I2, CPNE9, CPXM2, CR1, CRACR2A, CREB1, CREBBP, CRH, CRHR1, CRMP1, CROT, CRX, CRY1, CRYL1, CSF2RA, CSF3, CSGALNACT2, CSHL1, CSK, CSNK2A1, CST1, CSTA, CSTF1, CTDP1, CTH, CTNNB1, CTSG, CTSH, CTSK, CUL4A, CUX1, CX3CL1, CXCL10, CXCL12, CXCL13, CXCL8, CXCR5, CXXC4, CYB5A, CYFIP1, CYFIP2, CYP11B1, CYP19A1, CYP26B1, CYP27B1, CYP2B6, CYP2J2, CYP2U1, DAB2IP, DAGLB, DAP, DAZL, DBI, DCPS, DCSTAMP, DCTN1, DCX, DDAH2, DDIT3, DDX11, DDX39B, DEDD2, DEFB112, DEFB126, DFFA, DGKH, DIMT1, DIS3L2, DKC1, DKK1, DLAT, DLG1, DLL1, DMTN, DNAJA1, DNM2, DPYSL2, DR1, DRAM2, DRD1, DRD2, DRD3, DRD4, DSC2, DUSP10, DUSP15, DUSP3, DUSP5, DVL1, DVL2, DVL3, DYSF, E2F7, ECD, ECH1, ECM1, ECT2, EDA, EDN1, EDN2, EEF2K, EFNA5, EGLN1, EGR2, EHD3, EIF2AK2, EIF2AK4, EIF4E, EIF4G1, EIF5A2, EIF6, ELAVL1, ELF1, ELN, ELOC, ELOVL2, ELOVL3, ENDOG, ENHO, ENO1, ENPP1, EPB41L5, EPB42, EPHA2, EPHA5, EPHB2, EPO, ERAP2, ERBB2, ERCC3, ERLIN1, ESRP1, ETAA1, ETFBKMT, ETS1, ETV1, EVL, EXOC2, EXOSC3, EXOSC6, EXTL1, EZR, F2, F7, FABP1, FAM3A, FASN, FAT3, FBXO32, FCER1G, FCGR2B, FCN1, FCRL3, FEZ1, FFAR2, FFAR4, FGF10, FGF19, FGF9, FGFR1, FGFR2, FGFR3, FGG, FHL2, FLCN, FLT1, FLT4, FMR1, FNIP2, FOXA3, FOXE3, FOXF1, FOXJ2, FOXO3, FOXP2, FRMD7, FRS2, FRS3, FSCN3, FUT7, FYB2, FYN, FZD1, FZD2, FZD4, FZD7, FZD9, GAA, GADD45G, GAK, GAS6, GATA2, GATA3, GATA4, GATA6, GBA1, GBGT1, GBP5, GBX2, GCG, GCSAML, GCSH, GDF5, GDF6, GDF9, GDI1, GFI1, GGA3, GGNBP2, GHRH, GHRHR, GHRL, GIP, GLI2, GLRA1, GLUD1, GM2A, GML, GNAT1, GOLGA6B, GOLGA6C, GOLPH3, GORASP2, GPC1, GPLD1, GPNMB, GPR55, GPRASP3, GPX1, GPX5, GRB2, GREM1, GRHL3, GRIA1, GRIK2, GRIN2C, GRIPAP1, GRK7, GRM4, GSK3A, GSK3B, GSS, GSTA2, GSTK1, GSTM1, GSTO1, GSTO2, GTF2A2, GTPBP3, GYG2, H1-1, H4C12, H4C3, H4C9, HAAO, HADHB, HAND2, HAS2, HAVCR1, HBM, HDAC10, HDAC2, HDAC7, HDAC9, HECW1, HEMGN, HES1, HEXIM1, HIF1A, HIKESHI, HINT1, HIP1R, HIPK2, HJURP, HK1, HLA-DOB, HLA-DPA1, HLA-DRB4, HLX, HM13, HMBS, HMGB1, HMX3, HNF4A, HNRNPL, HNRNPU, HORMAD1, HOXA5, HOXB3, HOXC11, HOXC13, HPCA, HSCB, HSD11B1, HSF1, HSPA2, HSPA4, HSPB1, HSPE1, HUS1B, HYAL2, ICAM1, ID2, ID4, IDI2, IFI16, IFIT5, IFNA2, IFNG, IFNL1, IFRD1, IFT172, IFT52, IGF1, IGF2, IGFBP6, IGL, IHH, IL10, IL12A, IL12B, IL13RA2, IL17A, IL17F, IL18, IL1B, IL1RAPL1, IL20RB, IL21, IL23A, IL23R, IL2RA, IL33, IL4, IL6, IL6R, ILDR1, ILK, IMPACT, IMPDH2, ING2, INPP4A, INPP5K, INS, INSR, INSRR, INTS13, IQGAP3, IRAK3, IRF2, IRF7, IRS2, IST1, ITGA2, ITGA4, ITGB1, ITGB1BP1, ITPR3, IYD, JAK1, JARID2, JCAD, JUN, KALRN, KANK1, KANK2, KAT2A, KAT7, KCNA10, KCNC2, KCNJ11, KCNJ3, KCNK3, KCTD11, KDM3A, KDM4A, KDM4C, KDM5B, KDM7A, KIF1A, KIF5A, KIT, KLB, KLF12, KLK2, KLRK1, KMT2B, KPNA7, KPNB1, KRAS, KYNU, LAMA4, LAMTOR1, LANCL1, LBR, LCE2C, LCTL, LDLRAD3, LDLRAP1, LEF1, LEFTY1, LEMD2, LGALS16, LGALS9, LGMN, LGR5, LHB, LHCGR, LHFPL4, LHX1, LIF, LILRB1, LILRB4, LIME1, LIMK1, LIN28A, LMO3, LMOD2, LOXHD1, LPGAT1, LPL, LRFN5, LRGUK, LRP4, LRP8, LRRC38, LRRN4, LSM6, LSM7, LTBP2, LTO1, LYL1, LYN, MAD1L1, MAD2L1, MAFG, MAGED1, MAP1B, MAP2K4, MAP2K7, MAP3K13, MAP3K3, MAP3K4, MAP3K5, MAP6, MAP9, MAPK1, MAPK14, MAPK15, MAPK3, MAPK8, MAPKAPK2, MAPRE2, MAPRE3, MARK2, MAST2, MAVS, MBD3L2, MBD3L3, MBTPS1, MBTPS2, MCMDC2, MDGA1, MDN1, MECP2, MEF2A, MEN1, MET, METTL21C, MFGE8, MFN1, MGAT5, MICB, MID1IP1, MID2, MIER1, MIIP, MMP12, MMP8, MMRN2, MOAP1, MPHOSPH8, MPI, MPO, MRPL41, MRPL57, MRPS22, MSH6, MT-CYB, MT-ND4, MT1X, MTBP, MTCH1, MTCL2, MTERF1, MTF2, MTHFD1, MTM1, MTMR4, MTNR1B, MTOR, MTPAP, MYBPC3, MYF6, MYO1G, MYOC, MYOG, NACC2, NAF1, NANOS1, NAP1L1, NAPA, NAT10, NBN, NCF2, NCKAP1, NCKAP1L, NDNF, NDST4, NDUFA13, NDUFC2, NDUFS8, NEDD1, NEK6, NEK7, NES, NF1, NFATC4, NFE2L2, NFKB1, NFKBID, NGF, NID2, NIPBL, NKIRAS1, NKX2-1, NKX2-5, NKX3-2, NLGN1, NLGN2, NLRP12, NLRP9, NMU, NOC2L, NOG, NOP2, NOP53, NOS2, NOX1, NOX4, NPHS2, NPM1, NPNT, NPR3, NR2F2, NR3C2, NR4A2, NR5A1, NRP1, NRP2, NSD2, NSDHL, NSL1, NSUN6, NTRK2, NUP133, NUP153, NUP58, NUP62, NUP88, NUS1, NVL, ODAD3, ODF4, OGDHL, ONECUT1, OPA1, OPN1SW, OPN3, OPRK1, OR1I1, OR51E1, OR51E2, OR52I2, OR5T1, ORMDL1, OS9, OSBPL3, OSCAR, OTOP1, P2RX1, P2RX3, P2RX4, P2RX7, P2RY1, P2RY4, P3H4, PABPC1L, PAFAH1B1, PAIP2B, PAK1, PALB2, PAN3, PAQR7, PARD6A, PARK7, PARN, PBRM1, PBX1, PCDHB5, PCDHGC5, PCK1, PCK2, PCM1, PCMT1, PCNT, PCSK5, PDCD2, PDE1B, PDE4B, PDE9A, PDGFRB, PDPK1, PDPN, PDSS2, PDX1, PEBP1, PELI1, PER2, PFN2, PFN3, PGLYRP2, PGLYRP3, PHACTR3, PHB2, PHKG2, PHLPP1, PI3, PIBF1, PIGW, PIH1D1, PIK3CG, PINK1, PINX1, PIP4K2A, PIP5K1A, PIP5K1B, PIP5K1C, PITRM1, PITX3, PIWIL2, PKD2, PKD2L1, PKD2L2, PLA2G2D, PLA2G6, PLA2R1, PLAUR, PLCB1, PLCD3, PLEKHA3, PLIN5, PLK1, PLK4, PLTP, PM20D1, PML, PMPCA, POLE3, POLR2K, POMT1, POU1F1, POU2F2, POU4F2, PPARA, PPARG, PPARGC1A, PPEF1, PPP1R10, PPP1R36, PPP1R9A, PPP2R1B, PPP3CA, PPP3CB, PPP3CC, PRDM12, PRDM4, PRDX2, PRKAA1, PRKACB, PRKACG, PRKAG3, PRKCE, PRKCI, PRKD1, PRKN, PRM2, PROK2, PROM2, PRRT2, PSEN1, PSMA6, PSMB1, PSMB2, PSMB6, PSMB7, PSMC3, PSMC4, PSMC6, PSMD5, PSMD6, PSME4, PSMF1, PSRC1, PTCD2, PTCHD1, PTEN, PTGER4, PTGES3, PTGS2, PTK2B, PTN, PTP4A1, PTPN2, PTPN6, PTPRJ, PTPRT, PUM2, PYGM, RAB10, RAB1B, RAB31, RAB3D, RAB3GAP2, RAB4B, RAB8B, RAB9A, RAD51, RAD51B, RALB, RANBP6, RAPGEF2, RARRES2, RASA3, RASGRP4, RAX, RBM15B, RBM38, RBM4, RBP4, RC3H1, RDH13, RDX, RELN, REN, RGS1, RHOA, RHOH, RHOT2, RIF1, RILPL2, RIPK1, RNF185, RNF8, ROBO1, ROBO2, ROCK2, ROR2, RPA1, RPL37, RPL8, RPS19, RPS4X, RPS6KB1, RPS8, RRS1, RS1, RSAD2, RSF1, RTN4R, RUNX1, RXRA, RYK, SAMHD1, SASH3, SCAMP5, SCARB1, SCFD1, SCN1B, SCN8A, SCP2D1, SCRIB, SCX, SDHAF1, SDK2, SDS, SEC16B, SEC24B, SEC24D, SEC31A, SEC61B, SELENOT, SEMA4A, SEMA4D, SEMA5A, SEMA6D, SERPINB2, SERPINE1, SETD2, SETX, SFRP4, SGK3, SH2D4A, SH3GL2, SH3TC2, SHC1, SHCBP1, SHH, SHOX2, SIK2, SIRT1, SIRT2, SIX2, SKI, SKP1, SLBP, SLC16A8, SLC17A6, SLC18A2, SLC1A1, SLC1A6, SLC22A17, SLC25A14, SLC25A25, SLC25A32, SLC26A2, SLC26A8, SLC2A8, SLC30A8, SLC31A1, SLC35D2, SLC35D3, SLC35G1, SLC37A1, SLC39A8, SLC40A1, SLC43A1, SLC7A2, SLC8A1, SLC9A1, SLC9B2, SLMAP, SLN, SLX1A, SMAD3, SMAD5, SMO, SMURF1, SMYD3, SNCA, SNCG, SNRNP70, SNW1, SNX9, SOCS1, SOD1, SOS1, SOSTDC1, SOX1, SOX11, SOX4, SOX6, SOX8, SOX9, SPARC, SPDL1, SPEM3, SPIN1, SPIN4, SPINK4, SPINT3, SPN, SPO11, SPRED1, SQLE, SRCAP, SRD5A1, SREBF1, SRGAP2, SRI, SSTR4, ST3GAL2, ST3GAL4, ST6GALNAC2, STAC3, STAG2, STAT1, STIMATE, STK11, STK39, STMN1, STOX1, STRC, STX1B, STX4, SULF1, SULT1A2, SULT6B1, SUMO1, SUN2, SYCP3, SYNE2, SYNE3, SYP, SYT1, SYT7, SYT8, SYT9, TAB3, TAF5, TAGAP, TARBP2, TARDBP, TBC1D10A, TBC1D10C, TBL1X, TBX1, TBX2, TBXT, TCAF1, TCF15, TCF7L2, TEKT1, TENM4, TENT2, TERF2, TET1, TF, TFF1, TGFB1, TGFB3, TGFBR2, TGS1, THOC2, THY1, TIAM2, TIMM21, TIPIN, TIRAP, TLK2, TLR3, TLR4, TLR7, TLR8, TLR9, TMBIM1, TMEM108, TMEM131L, TMEM161A, TMEM175, TMEM225, TMEM64, TMF1, TMPRSS6, TMSB4X, TNF, TNFRSF12A, TNFRSF1B, TNFSF11, TNKS, TNR, TOMM22, TOR4A, TP63, TPR, TPRKB, TRAF2, TRAF6, TRAK1, TREM2, TRIAP1, TRIB2, TRIB3, TRIM16, TRIM25, TRIM54, TRIM58, TRIM6, TRIM8, TRIOBP, TRIP12, TRIP4, TRMT44, TRMT61B, TRPM4, TRPV4, TRPV6, TSC1, TSPO, TTC8, TTPA, TTYH1, TTYH3, TUB, TUBB8, TUBGCP3, TUSC2, TWIST1, TWSG1, TYROBP, TYSND1, U2AF2, UBE2J1, UBE2J2, UBXN2B, UCHL5, UCK2, UCN, UCP1, UGT1A1, UGT1A6, ULBP1, ULBP2, UNC13B, UNC13C, UNC5B, UQCRC2, USP14, USP7, VAMP1, VANGL1, VANGL2, VASH1, VAX2, VDR, VEGFA, VEGFC, VMA12, VNN1, VPS33A, VPS35, VPS37C, VTCN1, VTN, WDR11, WDR36, WDR81, WEE2, WFS1, WHRN, WNK2, WNT1, WNT11, WNT3A, WNT4, WNT5A, WNT7B, XBP1, XIAP, XKR4, XRN2, YARS2, YBX1, YTHDC1, YWHAH, ZC3H8, ZDHHC16, ZFPM2, ZMIZ1, ZMYND11, ZNF268, ZNF593, ZPBP2, ZW10, ZWILCH, ZYX
Column: bt-30-1-98-supple2.xlsx-GO_BP-Unnamed_80

Paper: PMC8724844 (part 42 of 138)
